Paper: PMC7905662
Source: Rummagene, which extracts columns of genes from supplementary tables. Genes are given as human symbols even where the study used another organism, and not in the table's order.

Column: 12916_2021_1925_MOESM3_ESM.xlsx-DEG_cancer_anova_LGG_sig-Supplementary_Table_S2_List_of_DEGs_in_LGG
Caption: 10− 4 or downregulated (FC < 0.7 and FDR < 10− 4) in cluster **3**  Additional file 3: Table S2. DEGs in LGG. Table S3. DEGs in BLCA
Genes (223): GBP1, BCL2L12, ISG15, CELSR3, AQP1, S1PR3, MYT1, CRYZ, ADGRV1, WNT7B, GALM, S100A11, HLA-DPB1, S100A6, CEBPD, DNAI4, SLC11A1, SSTR2, CD163, ECM2, ADPRH, PCBP3, HEBP1, P3H2, OLFML3, ARFGEF3, C5AR1, CHI3L2, ANXA2, ATCAY, WWTR1, SERTAD1, ANXA1, B9D2, HLA-DRA, CASP1, ITGB4, SLC16A3, DCX, ARHGAP15, SP100, MAN1C1, CD74, TREM2, S100A10, TNC, CAV1, C1R, LRMDA, NMI, EPSTI1, CTBS, CLGN, RAC2, B3GNT5, FCGBP, MYH7, MAST1, HERC5, DOK3, LRRC25, TCIRG1, PTGS1, IL18, OSCAR, CACNG4, C2, BST2, RBM47, CARMIL3, NOG, TYMP, GJA1, HIP1R, SQOR, FLNA, LILRA2, CFAP91, TGFB2, TNFRSF12A, MYO16, CRB2, ITGAL, SPN, SLIT1, TLR2, HMOX1, KCNE3, HAPLN1, OAS2, SLC15A3, ZDHHC22, HLA-DRB1, GNG5, CRTAC1, APOBEC3G, TRIM67, ALDH1L2, RUNX1, VAMP8, CIMAP3, SAPCD2, CEBPA, ELF4, DNALI1, ASIC1, PLAU, MUC1, COL27A1, CTSZ, PRAM1, ASIC4, ARC, C1QA, RGR, SPAG1, HLA-DRB5, ATOH8, IFI6, NFAM1, MS4A6A, TNR, DDR2, FLNC, SP140L, CAPG, RAB32, TGIF1, ICAM1, LHFPL3, RTP5, HLA-DQA1, CDHR1, UNC93B1, GBP3, FHL3, FTL, CTSC, FCER1G, CLIC1, CSMD3, PDPN, PLEKHA4, ZFP36, CYBA, CASP4, ABCC8, RUNX2, UNC79, HSPB6, LIMS2, ZBTB42, TMSB4X, NEXN, SCRT1, OLR1, C3, PRDX6, FGL2, EMILIN2, MX2, FCGR3A, EMP1, NFATC2, CIITA, FXYD5, HLA-DPA1, SEZ6L, PYGL, TEAD2, JAK3, CLEC7A, RELB, ADA2, ITPKC, ANKRD35, MMP14, PRR36, VIM, HCN3, DLEC1, TUBB6, LRRTM3, ALOX5, RHBDL3, FOXJ1, LRRN1, HLA-DQB1, PTPRC, ALOX5AP, MEGF11, GNG12, SERPINA1, ITGB5, FHDC1, CD44, GPR17, ATF3, F13A1, EFEMP1, CCL2, SUSD5, FCGR2A, PDIA5, YAP1, GRIK2, HLA-DOA, MT1F, CD58, KCNH8, HCLS1, PI16, RNF135, SULF1, NPC2, HLA-DMA, MSR1, HLA-DMB, PLAAT4, ZDHHC12, CP, COL8A2, HACD4

Column: 12916_2021_1925_MOESM3_ESM.xlsx-DEG_cancer_anova_BLCA_sig-Supplementary_Table_S3_List_of_DEGs_in_BLCA
Caption: 10− 4 or downregulated (FC < 0.7 and FDR < 10− 4) in cluster **3**  Additional file 3: Table S2. DEGs in LGG. Table S3. DEGs in BLCA
Genes (232): S100A9, SAMD9, NCF2, FCGR3A, C5AR1, LY6E, TLR2, TEAD4, AADAT, PRNP, TYMP, PAQR6, ZNF345, CFB, MT1E, CDH3, IGF2, GOLGA8A, NBPF12, SPP1, ADAMTS13, KLHL3, FCER1G, MYC, SLPI, CSAD, CD44, ZNF117, ZSCAN16, S100A8, TUBB6, F3, ZNF493, FOSL1, ISG20, AGER, GSTM2, DSP, NBPF11, SPHK1, OASL, KRT16, MYO1B, CXCL8, CAV1, MCF2L, VEGFC, KCNC3, PRSS23, UBE2L6, TRPV2, GOLGA6L9, RHOD, ZNF43, TTC21A, CFAP44, ACP6, DHRS2, AHNAK2, C1QB, ZNF439, PABPC1L, SERPINB1, TBX3, PHLDA1, MAPK8IP3, ZNF432, ZNF761, ZNF337, RBP1, CTSC, IFITM1, CATSPER2, G0S2, MT-CYB, MSANTD2, PLAU, GPR153, SCUBE2, FAM229A, MT-ATP6, TYROBP, MATCAP1, GOLGA8B, HOXB3, FJX1, GATA3, ANXA1, GPR68, GALNT6, SCIN, STK17A, LAMC2, CD14, C1QC, MRNIP, SNAI2, YJEFN3, IFITM3, GTF2IRD2B, PLAUR, SELL, NXN, NKTR, TTLL3, ZNF862, ZNF141, FSCN1, ZNF91, LMNTD2, ZNF681, ME1, VIPR1, MT1X, ZNF107, SHROOM1, CLHC1, S100A2, HBEGF, TBX2, BST2, PTAFR, ZNF814, PPP1R3E, PLA2G6, TAP1, STEAP4, ZNF10, SPOCK2, EMP3, SUOX, SERPINA1, CLCF1, HLA-F, ACP5, TOX2, SFN, KRT17, MMP9, ZNF708, KIFC2, DUSP7, GARNL3, CCDC146, MT-ATP8, POLR3G, ZBTB37, MT-CO1, KRT5, HCN3, PKP1, SATB1, TMEM45A, FAM221A, IL15RA, KLHDC7B, ANXA3, MT-ND6, S100A14, L3MBTL1, TAP2, CASP1, HLA-DRB5, MT-ND4, TNFAIP2, CRACR2B, SERPINB5, ZNF711, ARVCF, LAMA3, ZNF682, BMAL2, HSD11B2, NEIL1, SOX7, DSC2, ZNF124, CMYA5, ZNF44, CDH23, MT-ND5, B4GALT6, MT-ND1, RSKR, PLK2, SRGN, RNASE1, MT-ND4L, ICA1, ATAT1, EXT1, PPFIBP2, WBP1, CCNL2, S100A16, AIF1, MYCL, GJB2, TLE2, ISG15, SRPX, SERPINE1, NRARP, MT2A, SLC16A3, TTN, MYO15B, CD109, PYROXD2, ERV3-1, C1QA, ZNF736, INTS6L, FBP1, LST1, TGFBI, SULF2, ZNF738, SLC35E2B, GPR176, ZNF793, SACK1A, SARM1, PSMB9, PILRB, PAN2, ABCA5, ADA, TUBA4A, COL17A1, FYB1, WARS1

Column: 12916_2021_1925_MOESM4_ESM.xlsx-BLCA-Supplementary_Table_S4_Table_of_gene_candidates_derived_from_lasso_penalized_mutinominal_logistic_regression_TCGA_BLCA_data
Caption: selected gene candidates that were consistently upregulated (FC > 1.5 and FDR < 10− **4**)  Additional file 4: Table S4. Gene candidates in TCGA BLCA data. Table S5. Ggene candidates in TCGA LGG data
Genes (26): EXT1, ZNF141, NKTR, PPFIBP2, IL15RA, TTLL3, GATA3, ZNF345, PLAUR, ZNF711, DUSP7, S100A14, CCNL2, MAPK8IP3, PHLDA1, IFITM3, SNAI2, NBPF12, AGER, PPP1R3E, ZNF44, S100A16, CSAD, ME1, NBPF11, MT2A

Column: 12916_2021_1925_MOESM4_ESM.xlsx-LGG-Supplementary_Table_S5_Table_of_gene_candidates_derived_from_lasso_penalized_mutinominal_logistic_regression_in_TCGA_LGG_data
Caption: selected gene candidates that were consistently upregulated (FC > 1.5 and FDR < 10− **4**)  Additional file 4: Table S4. Gene candidates in TCGA BLCA data. Table S5. Ggene candidates in TCGA LGG data
Genes (45): CLEC7A, MYO16, MAN1C1, CAPG, GNG5, C1R, BST2, MYT1, CLIC1, PRDX6, VAMP8, B9D2, SEZ6L, EMP1, GRIK2, C2, CEBPD, C1QA, ABCC8, PDIA5, DCX, S100A10, FLNA, RGR, PDPN, CD163, CASP1, HSPB6, FLNC, CYBA, FTL, FHL3, ANXA2, HEBP1, MMP14, HAPLN1, JAK3, S100A6, CLGN, TNC, TNR, MUC1, ELF4, PLEKHA4, CIITA
